Paper: PMC13730424
Source: Rummagene, which extracts columns of genes from supplementary tables. Genes are given as human symbols even where the study used another organism, and not in the table's order.

Column: pcbi.1014911.s005.pdf-0-Gene
Genes (13): DNAL4, CBX7, CBX6, MSH5, APOBEC3D, SACK1F, APOBEC3A, HSPA1B, VWA7, APOBEC3C, APOBEC3B, FAM50A, ATF4
